Paper: PMC11097646
Gene lists read by software from the paper's tables and supplementary files (Rummagene). Names were converted to human gene symbols, whatever the organism studied; row order is not kept.

Column: msystems.00179-24-s0001.pdf-2-IKBKG
Genes (22): BDH2, CYBA, HFE, MRPL13, MRPL30, MRPL32, MRPL52, MRPL54, MRPL55, MRPS18C, MRPS31, MRPS7, NDUFA3, NDUFA8, NDUFB1, NDUFB3, NDUFC2, NDUFS5, NDUFS7, PECR, RPL22L1, TBXAS1

Column: msystems.00179-24-s0001.pdf-2-COQ7
Genes (26): CHCHD3, COX11, MPV17L2, MRPL13, MRPL30, MRPL32, MRPL52, MRPL53, MRPL54, MRPL55, MRPS18C, MRPS31, MRPS7, MTX3, NDUFA3, NDUFA8, NDUFB1, NDUFB3, NDUFC2, NDUFS5, NDUFS7, SMDT1, TIMM22, TMEM65, TOMM6, UQCRB

Column: msystems.00179-24-s0001.pdf-3-Unnamed_0
Genes (10): ASCC2, BCL2, CRADD, FCER1G, FCGR2A, LAMP1, LDLR, LGALS9, SIRT2, STBD1

Column: msystems.00179-24-s0001.pdf-3-LAMTOR4
Genes (11): ARSA, CD14, CPPED1, FCER1G, HLA-DRB1, ITGA5, LAMP1, LDLR, MCEMP1, NHLRC3, STBD1

Column: msystems.00179-24-s0001.pdf-4-COX15
Genes (11): APOB, B4GALT4, CLU, EEA1, HPS6, LRP1, MT-CO1, OSBPL2, PTPRF, THBS1, UGT8

Column: msystems.00179-24-s0001.pdf-4-NSL1
Genes (19): AHCTF1, APOB, ARSA, CANT1, CTCF, EEA1, HFE, PERP, PIK3R4, PSIP1, RINT1, SEC24B, SMCHD1, THBS1, TP53BP1, USP8, VPS18, WRNIP1, YIF1A
